Paper: PMC10089056
Gene lists read by software from the paper's tables and supplementary files (Rummagene). Names were converted to human gene symbols, whatever the organism studied; row order is not kept.

Column: enu-eN-NWR-0242-22-s09.xls-S8_FUMA_gene_mapping-Unnamed_1; enu-eN-NWR-0242-22-s09.xls-S8_FUMA_gene_mapping-Unnamed_2
Genes (10): PLCE1, CYP2C8, VIT, STRN, ABRAXAS2, NOC3L, EEF1AKMT2, FAM53B, HEATR5B, SEMA3A

Column: enu-eN-NWR-0242-22-s09.xls-S8_FUMA_gene_mapping-Unnamed_9
Genes (11): NOC3L, HEATR5B, STRN, FAM53B, EEF1AKMT2, VIT, PLCE1, FNDC3A, ABRAXAS2, CYP2C8, SEMA3A
